Source: Rummagene, which extracts columns of genes from supplementary tables. Genes are given as human symbols even where the study used another organism, and not in the table's order.

Genes (10): CALR DNAJB11 IGF2 MANF MPZ MSMO1 PCSK9 SERPING1 SLC2A1 TXNIP
Column: 41598_2021_Article_81794.nxml--Gene
Caption: on two-dimensions. We observed that LG and HG samples clustered into distinct groups (Fig. **1**)  Selected genes differently regulated by hyperglycaemia exposure in HepG2 cellsTXNIPSERPING1MPZMSMO1PCSK9IGF2MANFHSPA5(aka GRP78)CALRDNAJB11SLC2A1

Paper: PMC7835211
